Gene lists read by software from the paper's tables and supplementary files (Rummagene). Names were converted to human gene symbols, whatever the organism studied; row order is not kept.

Genes (1133): AADAT, AARS2, AASS, ABAT, ABCA9, ABCB10, ABCB6, ABCB7, ABCB8, ABCD1, ABCD2, ABCD3, ABHD10, ABHD11, ACAA1, ACAA2, ACACA, ACACB, ACAD10, ACAD11, ACAD8, ACAD9, ACADL, ACADM, ACADS, ACADSB, ACADVL, ACAT1, ACCS, ACLY, ACO2, ACOD1, ACOT11, ACOT13, ACOT2, ACOT7, ACOT9, ACP6, ACSF2, ACSF3, ACSL1, ACSL6, ACSM1, ACSM2A, ACSM2B, ACSM3, ACSM4, ACSM5, ACSS1, ACSS3, ADCK1, ADCK2, ADCK5, ADCY10, ADHFE1, AFG1L, AFG3L2, AGK, AGMAT, AGPAT4, AGPAT5, AGXT, AGXT2, AHCYL1, AIFM1, AIFM2, AIFM3, AK2, AK3, AK4, AKAP1, AKAP10, AKR1B10, AKR7A2, ALAS1, ALAS2, ALDH18A1, ALDH1B1, ALDH1L1, ALDH1L2, ALDH2, ALDH3A2, ALDH4A1, ALDH5A1, ALDH6A1, ALDH7A1, ALDH9A1, ALKBH1, ALKBH7, AMACR, AMT, ANGEL2, ANTKMT, APEX1, APOO, APOOL, ARF5, ARG2, ARL2, ARMC10, ARMCX1, ARMCX2, ARMCX3, ARMCX6, ASPNAT, ATAD1, ATAD3A, ATAD3B, ATP23, ATP5F1A, ATP5F1B, ATP5F1C, ATP5F1D, ATP5F1E, ATP5IF1, ATP5MC1, ATP5MC2, ATP5MC3, ATP5ME, ATP5MF, ATP5MF-PTCD1, ATP5MG, ATP5MJ, ATP5MK, ATP5PB, ATP5PD, ATP5PF, ATP5PO, ATPAF1, ATPAF2, ATPSCKMT, AUH, AURKAIP1, BAD, BAK1, BAX, BBC3, BCAT2, BCKDHA, BCKDHB, BCKDK, BCL2, BCL2A1, BCL2L1, BCL2L10, BCL2L11, BCL2L13, BCL2L2, BCO2, BCS1L, BDH1, BID, BIK, BLOC1S1, BNIP3, BNIP3L, BOK, BOLA1, BOLA3, BPHL, C15orf61, C1QBP, C2orf69, C5orf63, C6orf136, C8orf82, CA5A, CA5B, CARS2, CASP3, CASP8, CASP9, CAT, CBR3, CBR4, CCDC127, CCDC51, CCDC90B, CDK5RAP1, CEP89, CHCHD1, CHCHD10, CHCHD2, CHCHD3, CHCHD4, CHCHD5, CHCHD6, CHCHD7, CHDH, CHPT1, CISD1, CISD3, CKMT1A, CKMT1B, CKMT2, CLPB, CLPP, CLPX, CLYBL, CMC1, CMC2, CMC4, CMPK2, COA1, COA3, COA4, COA5, COA6, COA7, COA8, COASY, COMT, COMTD1, COQ10A, COQ10B, COQ2, COQ3, COQ4, COQ5, COQ6, COQ7, COQ8A, COQ8B, COQ9, COX10, COX11, COX14, COX15, COX16, COX17, COX18, COX19, COX20, COX4I1, COX4I2, COX5A, COX5B, COX6A1, COX6A2, COX6B1, COX6B2, COX6C, COX7A1, COX7A2, COX7A2L, COX7B, COX7B2, COX7C, COX8A, COX8C, COXFA4, COXFA4L3, CPOX, CPS1, CPT1A, CPT1B, CPT1C, CPT2, CRAT, CRLS1, CROT, CRY1, CRYZ, CS, CSKMT, CYB5B, CYB5R3, CYC1, CYCS, CYP11A1, CYP11B1, CYP11B2, CYP24A1, CYP27A1, CYP27B1, D2HGDH, DAP3, DARS2, DBI, DBT, DCAKD, DCXR, DDX28, DECR1, DELE1, DGLUCY, DGUOK, DHODH, DHRS1, DHRS2, DHRS4, DHRS7B, DHTKD1, DHX30, DIABLO, DLAT, DLD, DLST, DMAC1, DMAC2, DMAC2L, DMGDH, DMPK, DNA2, DNAJA3, DNAJC11, DNAJC15, DNAJC19, DNAJC28, DNAJC30, DNAJC4, DNLZ, DNM1L, DTYMK, DUS2, DUT, EARS2, ECH1, ECHDC1, ECHDC2, ECHDC3, ECHS1, ECI1, ECI2, ECSIT, EFHD1, EHHADH, ELAC2, ENDOG, EPHX2, ERAL1, ETFA, ETFB, ETFBKMT, ETFDH, ETFRF1, ETHE1, EXD2, EXOG, FABP1, FAHD1, FAHD2A, FAM162A, FAM185A, FARS2, FASN, FASTK, FASTKD1, FASTKD2, FASTKD3, FASTKD4, FASTKD5, FBXL4, FDPS, FDX1, FDX2, FDXR, FECH, FH, FHIT, FIS1, FKBP10, FKBP8, FLAD1, FMC1, FOXRED1, FPGS, FTH1, FTMT, FUNDC1, FUNDC2, FXN, GADD45GIP1, GARS1, GATB, GATC, GATD3, GATM, GCAT, GCDH, GCSH, GDAP1, GFER, GFM1, GFM2, GHITM, GLDC, GLOD4, GLRX2, GLRX5, GLS, GLS2, GLUD1, GLUD2, GLYAT, GLYCTK, GOLPH3, GOT2, GPAM, GPAT2, GPD2, GPT2, GPX1, GPX4, GRHPR, GRPEL1, GRPEL2, GRSF1, GSR, GSTK1, GSTZ1, GTPBP10, GTPBP3, GTPBP6, GUF1, GUK1, HADH, HADHA, HADHB, HAGH, HAO2, HARS2, HCCS, HDHD3, HDHD5, HEBP1, HEMK1, HIBADH, HIBCH, HIGD1A, HIGD2A, HINT1, HINT2, HINT3, HMGCL, HMGCS2, HOGA1, HPDL, HSCB, HSD17B10, HSD17B4, HSD17B8, HSDL1, HSDL2, HSPA9, HSPD1, HSPE1, HTATIP2, HTD2, HTRA2, IARS2, IBA57, IDE, IDH2, IDH3A, IDH3B, IDH3G, IDI1, IFI27, IMMP1L, IMMP2L, IMMT, ISCA1, ISCA2, ISCU, ISOC2, IVD, KARS1, KGD4, KMO, KYAT3, L2HGDH, LACTB, LACTB2, LAP3, LARS2, LDHAL6B, LDHB, LDHD, LETM1, LETM2, LETMD1, LIAS, LIG3, LIPT1, LIPT2, LONP1, LRPPRC, LYPLA1, LYPLAL1, LYRM1, LYRM2, LYRM4, LYRM7, LYRM9, MACROD1, MAIP1, MALSU1, MAOA, MAOB, MARCHF5, MARS2, MAVS, MCAT, MCCC1, MCCC2, MCCD1, MCEE, MCL1, MCRIP2, MCU, MCUB, MCUR1, MDH2, ME2, ME3, MECR, METAP1D, METTL15, METTL17, METTL4, METTL5, METTL8, MFF, MFN1, MFN2, MGARP, MGME1, MGST1, MGST3, MICOS10, MICOS13, MICU1, MICU2, MICU3, MIEF1, MIEF2, MIGA1, MIGA2, MIMS1, MIMS2, MIPEP, MISO1, MIX23, MLYCD, MMAA, MMAB, MMADHC, MMUT, MOCS1, MPC1, MPC1L, MPC2, MPST, MPV17, MPV17L, MPV17L2, MRM1, MRM2, MRM3, MRPL1, MRPL10, MRPL11, MRPL12, MRPL13, MRPL14, MRPL15, MRPL16, MRPL17, MRPL18, MRPL19, MRPL2, MRPL20, MRPL21, MRPL22, MRPL23, MRPL24, MRPL27, MRPL28, MRPL3, MRPL30, MRPL32, MRPL33, MRPL34, MRPL35, MRPL36, MRPL37, MRPL38, MRPL39, MRPL4, MRPL40, MRPL41, MRPL42, MRPL43, MRPL44, MRPL45, MRPL46, MRPL47, MRPL48, MRPL49, MRPL50, MRPL51, MRPL52, MRPL53, MRPL54, MRPL55, MRPL57, MRPL58, MRPL9, MRPS10, MRPS11, MRPS12, MRPS14, MRPS15, MRPS16, MRPS17, MRPS18A, MRPS18B, MRPS18C, MRPS2, MRPS21, MRPS22, MRPS23, MRPS24, MRPS25, MRPS26, MRPS27, MRPS28, MRPS30, MRPS31, MRPS33, MRPS34, MRPS35, MRPS5, MRPS6, MRPS7, MRPS9, MRRF, MRS2, MSRA, MSRB2, MSRB3, MT-ATP6, MT-ATP8, MT-CO1, MT-CO2, MT-CO3, MT-CYB, MT-ND1, MT-ND2, MT-ND3, MT-ND4, MT-ND4L, MT-ND5, MT-ND6, MTARC1, MTARC2, MTCH1, MTCH2, MTERF1, MTERF2, MTERF3, MTERF4, MTFMT, MTFP1, MTFR1, MTFR1L, MTFR2, MTG1, MTG2, MTHFD1L, MTHFD2, MTHFD2L, MTHFS, MTIF2, MTIF3, MTO1, MTPAP, MTRES1, MTRF1, MTRF1L, MTRFR, MTX1, MTX2, MTX3, MUL1, MUTYH, MYG1, MYO19, NADK2, NAGS, NARS2, NAXD, NAXE, NBR1, NDUFA1, NDUFA10, NDUFA11, NDUFA12, NDUFA13, NDUFA2, NDUFA3, NDUFA5, NDUFA6, NDUFA7, NDUFA8, NDUFA9, NDUFAB1, NDUFAF1, NDUFAF2, NDUFAF3, NDUFAF4, NDUFAF5, NDUFAF6, NDUFAF7, NDUFAF8, NDUFB1, NDUFB10, NDUFB11, NDUFB2, NDUFB3, NDUFB4, NDUFB5, NDUFB6, NDUFB7, NDUFB8, NDUFB9, NDUFC1, NDUFC2, NDUFS1, NDUFS2, NDUFS3, NDUFS4, NDUFS5, NDUFS6, NDUFS7, NDUFS8, NDUFV1, NDUFV2, NDUFV3, NEU4, NFS1, NFU1, NGRN, NIF3L1, NIPSNAP1, NIPSNAP2, NIPSNAP3A, NIPSNAP3B, NIT1, NIT2, NLN, NLRX1, NME3, NME4, NME6, NMNAT3, NNT, NOA1, NOCT, NRDC, NSUN2, NSUN3, NSUN4, NT5DC2, NT5DC3, NT5M, NTHL1, NUBPL, NUDT13, NUDT19, NUDT2, NUDT5, NUDT6, NUDT8, NUDT9, OAT, OCIAD1, OCIAD2, OGDH, OGDHL, OGG1, OMA1, OPA1, OPA3, OSBPL1A, OSGEPL1, OTC, OXA1L, OXCT1, OXCT2, OXLD1, OXNAD1, OXR1, OXSM, PABPC5, PAICS, PAM16, PANK2, PARK7, PARL, PARS2, PC, PCBD2, PCCA, PCCB, PCK2, PDE12, PDE2A, PDF, PDHA1, PDHA2, PDHB, PDHX, PDK1, PDK2, PDK3, PDK4, PDP1, PDP2, PDPR, PDSS1, PDSS2, PET100, PET117, PEX11B, PGAM5, PGS1, PHB1, PHB2, PHYH, PICK1, PIF1, PIGBOS1, PINK1, PISD, PITRM1, PLD6, PLGRKT, PLPBP, PLSCR3, PMAIP1, PMPCA, PMPCB, PNKD, PNPLA8, PNPO, PNPT1, POLB, POLDIP2, POLG, POLG2, POLQ, POLRMT, PPA2, PPIF, PPM1K, PPOX, PPTC7, PRDX2, PRDX3, PRDX4, PRDX5, PRDX6, PRELID1, PRELID2, PRELID3A, PRELID3B, PREPL, PRIMPOL, PRKACA, PRKN, PRODH, PRODH2, PRORP, PRSS35, PRXL2A, PTCD1, PTCD2, PTCD3, PTGES2, PTGR3, PTPMT1, PTRH1, PTRH2, PUS1, PUSL1, PXMP2, PXMP4, PYCR1, PYCR2, PYURF, QDPR, QRSL1, QTRT1, RAB24, RAB5IF, RARS2, RBFA, RCC1L, RDH13, RDH14, RECQL4, REXO2, RFK, RHOT1, RHOT2, RIDA, RMDN1, RMDN3, RMND1, RNASEH1, ROMO1, RPIA, RPUSD3, RPUSD4, RSAD1, RTL10, RTN4IP1, SAMM50, SARDH, SARS2, SCO1, SCO2, SCP2, SDHA, SDHAF1, SDHAF2, SDHAF3, SDHAF4, SDHB, SDHC, SDHD, SDR39U1, SDSL, SELENOO, SEPTIN4, SERAC1, SERHL2, SETD9, SFXN1, SFXN2, SFXN3, SFXN4, SFXN5, SHMT2, SIRT3, SIRT4, SIRT5, SLC25A1, SLC25A10, SLC25A11, SLC25A12, SLC25A13, SLC25A14, SLC25A15, SLC25A16, SLC25A18, SLC25A19, SLC25A20, SLC25A21, SLC25A22, SLC25A23, SLC25A24, SLC25A25, SLC25A26, SLC25A27, SLC25A28, SLC25A29, SLC25A3, SLC25A30, SLC25A31, SLC25A32, SLC25A33, SLC25A34, SLC25A35, SLC25A36, SLC25A37, SLC25A38, SLC25A39, SLC25A4, SLC25A40, SLC25A41, SLC25A42, SLC25A43, SLC25A44, SLC25A45, SLC25A46, SLC25A47, SLC25A48, SLC25A5, SLC25A51, SLC25A52, SLC25A53, SLC25A6, SLC30A9, SLC8B1, SLIRP, SMDT1, SMIM20, SMIM8, SNAP29, SND1, SOD1, SOD2, SPATA19, SPATA20, SPG7, SPHK2, SPHKAP, SPIRE1, SPR, SPRYD4, SPTLC2, SQOR, SSBP1, STAR, STARD7, STOM, STOML2, STX17, STYXL1, SUCLA2, SUCLG1, SUCLG2, SUGCT, SUOX, SUPV3L1, SURF1, SYNJ2BP, TACO1, TAMM41, TARS2, TCAIM, TDRKH, TEFM, TFAM, TFB1M, TFB2M, THEM4, THEM5, THG1L, THNSL1, TIMCC, TIMM10, TIMM10B, TIMM13, TIMM17A, TIMM17B, TIMM21, TIMM22, TIMM23, TIMM29, TIMM44, TIMM50, TIMM8A, TIMM8B, TIMM9, TIMMDC1, TK2, TMEM11, TMEM126A, TMEM126B, TMEM143, TMEM14C, TMEM177, TMEM186, TMEM205, TMEM65, TMEM70, TMLHE, TOMM20, TOMM20L, TOMM22, TOMM34, TOMM40, TOMM40L, TOMM5, TOMM6, TOMM7, TOMM70, TOP1MT, TOP3A, TRAP1, TRIAP1, TRIT1, TRMT1, TRMT10C, TRMT2B, TRMT5, TRMT61B, TRMU, TRNT1, TRUB2, TSFM, TSPO, TST, TSTD1, TTC19, TUFM, TWNK, TXN2, TXNRD1, TXNRD2, UCP1, UCP2, UCP3, UNG, UQCC1, UQCC2, UQCC3, UQCC4, UQCR10, UQCR11, UQCRB, UQCRC1, UQCRC2, UQCRFS1, UQCRH, UQCRQ, USP30, VARS2, VDAC1, VDAC2, VDAC3, VPS13D, VWA8, WARS2, XPNPEP3, YARS2, YBEY, YME1L1, YRDC
Column: 8755175.f3.xlsx-MCRGs-MCRGs

Genes (33): ACSS1, ADAM8, ARSK, ATG4D, CBX6, COMT, CRIPT, EFHD2, ENO2, FAM135A, FAM241A, FGD2, GLO1, HAUS2, HMGN3, IGHMBP2, LCORL, LIN7C, LYPLAL1, MAF, MYO1F, OCEL1, PINK1, PRDX2, PTGER2, QRICH1, RAB10, SFI1, SH2B2, SLC35A1, SOAT1, TMEM267, ZNF85
Column: 8755175.f3.xlsx-MPRGs-MPRGs

Paper: PMC12105888
